Gene lists read by software from the paper's tables and supplementary files (Rummagene). Names were converted to human gene symbols, whatever the organism studied; row order is not kept.

Genes (60): IL4, IL10, ZNF217, IL4I1, STAT6, IL32, SRF, IL2, MRTFA, ZMPSTE24, TNF, GNAQ, CPT1C, HSD11B1, SOST, IL10RA, TREM1, TP63, LGALS8, GNB2, LMO4, SFTPA1, CD40LG, BATF, MEX3A, STK40, IGF1, IL7R, GATA2, SOX1, GSTP1, CTLA4, MRTFB, CX3CL1, MAP2K1, TGM2, CSF2, MLYCD, ATF4, SMARCA4, BDNF, TCL1A, CNOT3, LPL, TP53, FKBP5, RETNLB, IL1B, EGR1, LGALS1, IFNG, IL6, CD40, NFATC2, TGFB1, MAPK1, GCG, AGT, GNB1, EGF
Column: NIHMS1749810-supplement-1749810_Sup_tab.xlsx-Table9_Enrichment_region-Unnamed_13
Caption: donors and quality controls are described in the Supplementary Note, Supplementary Fig. 1–4 and **Supplementary Table 1**

Genes (1857): AP1M1, TTC19, ERGIC3, BST1, VPS4B, BTN3A2, CALU, ZSCAN26, DRAM2, CD300A, NVL, NCF1, SYNJ2BP-COX16, RPLP0, ARPC1B, CRCP, FIP1L1, GKAP1, AP5Z1, ZNG1B, RANBP3, SLCO2B1, R3HCC1, KCNQ1, PRKCD, CASP3, TLR6, CA11, TMEM140, THAP5, MMAA, ACSF3, KANSL2, SMAD5, COPB2, ERLEC1, FRS2, ARL17A, ZNF106, ARL16, AOAH, HFE, AKAP9, DHX8, MIPOL1, LAT2, ABCC4, PHOSPHO2, ZSCAN21, CCDC32, ERICH1, ZNF618, NGRN, RGS12, NIT1, CEP250, HMOX2, PEX16, PARP9, MAPDA, PARVG, PIGBOS1, PMM2, CCND3, GSTM4, RIOK1, POMT1, GSDMD, ZNF773, ITGAV, GNL3, C8orf58, ZNF468, CDC26, CNOT1, SIRPB2, FPGT, RGS10, TMEM175, TSPAN14, SAMD9L, ETFA, UGGT1, CLEC2D, CNOT9, RPL7L1, TPD52, SULT1A2, PILRB, ALDH9A1, RTN4IP1, AFG2B, MLEC, EIF5, ADGRG1, MAP4K2, QDPR, EIPR1, COL18A1, ZMYND8, CCHCR1, CD4, RNASE3, FLCN, UQCC6, SMCO4, NRDC, ZNF528, FUZ, CYTH2, STAT1, CCNDBP1, PIGX, POLI, ATP5MJ, TRIP12, TPTEP2-CSNK1E, FAABTP, ARPC4-TTLL3, SP140, TSPAN15, GUF1, TBC1D4, AIG1, EIF3E, RSU1, MEF2A, ECI2, AIF1, BPHL, MARCHF2, ACAT2, CCDC90B, PYGB, RASSF4, PTER, PTPRE, PDSS1, SLC49A3, MTF2, EIF3B, FHIT, ZNF28, DCLRE1C, ZNF562, CCDC50, RABGEF1, MSLN, MAVS, CCT3, STX16, SERPINB9, CIRBP, GFM1, TMEM170A, SLC7A7, FBXW8, SNRPC, MLF1, NAIP, RBBP4, FARSB, HSD17B7, SFMBT2, DYRK4, RIN3, MAX, RHBDF2, SCAPER, SMARCAL1, COQ8B, ARMH1, TBCCD1, DAB1, SLC67A1, SLC25A26, SERPINA1, ARFGAP3, PRELID3B, REX1BD, GIMAP1-GIMAP5, RCN3, CFAP119, ADCK1, WDR11, CTSB, RNF181, IRF1, CHURC1, ERG28, NDUFB1, CEP170, NADK, MYO15B, ITPR2, SERGEF, SRA1, PLAC8, HLA-DQB1, SCRN1, QTGAL, RDH13, RBM47, CLIP1, GCDH, C1orf174, PRMT7, MVB12B, ZNF37A, NOP16, ECHDC3, ZNF69, EXOC7, GOLGA8B, DCK, EPS15L1, BANP, RAB3IL1, PPA2, CEP290, ZNF611, MS4A6E, PWP2, SLU7, SIRAL2, GATD3, NDUFA12, NUP93, HCK, NDUFAF8, LOXL3, RAPGEF6, DECR2, FAM221A, KIAA0825, RBM26, THNSL2, RASA4B, RAPGEF2, ADAM28, MGAT1, VAPA, IRF7, ANKRD10, ALAS1, PTGR1, ARMH4, EIF3F, GSTO1, SRBD1, LINC02210-CRHR1, SEPTIN9, BIN1, GARNL3, HAAO, MRPS27, MAP1LC3B, NUDT17, ZNF3, AXL, SCNM1, HAUS4, ZNF660, NRROS, FDPS, NCOA4, LILRB1, GUSB, SLC1A3, FECH, HINFP, INIP, PARP12, GOLIM4, RPL10A, DTNBP1, MACROH2A1, STK38, PDCD6, COX11, RXRB, IFI27, NUDT1, TNFSF13B, ELOB, CPNE1, BIVM-ERCC5, TMEM176A, ARL17B, NCLN, ANKMY1, EFHB, THRAP3, EIF3C, TRIM34, ARHGAP27, STXBP2, DTWD1, NKTR, SMARCA2, OXLD1, GTF3C6, DENND1B, GLMN, TMBIM6, TMTC4, WARS1, EHBP1L1, RAB1A, ZNF155, ASL, TMC8, WDR27, MCF2L, BBS2, RPL17, ERAP1, SNU13, NOB1, AKAP11, AK9, HP, LIG4, CALML4, LILRB3, YPEL3, GTF2F2, CX3CR1, CHD2, TIMD4, TTC32, POLE4, HPS1, ITPRIPL1, LIMK2, ALOX5AP, RAP1GDS1, GAPVD1, PPIL3, TMEM216, ZNF85, EIF6, MBTPS1, CFLAR, GPATCH2L, PSMG1, ENTR1, C2CD2L, PCSK5, TMEM230, UBE2I, DR1, MIS18BP1, CYB5R5, HPS4, NQO2, ZNF506, SYPL1, NFIC, CNTRL, IRAK3, SLC35A3, HMGN1, GFM2, LARP7, KMT2E, BID, JUP, PIGG, MKKS, SNRPF, ACADM, PTK2, NMRK1, COA6, SUMF2, INTS4, ANKS3, PARP2, ZNF160, CDK11B, ADA2, TVP23C, GIMAP5, SENP7, SIRPA, CASP1, PARP4, CYRIB, ADAM8, USP48, PSMF1, TNFSF12-TNFSF13, PLGLB1, PRELID2, NDUFAF6, NMRAL1, PNPLA8, PRKAG2, ULK4, MRNIP, BTN2A1, ANKRD37, RNF13, MCCC1, DEXI, SFT2D1, CORO7, PIK3R6, MAD1L1, STAT6, WDR7, MIMS1, NCOA7, CEP78, FOXP2, PSMG4, SLC18B1, LSM5, BMS1, GBP3, NOSIP, NIT2, HAMP, B4GALT7, PPAN, ATP5PF, FGD2, SFXN4, TRIM6-TRIM34, ACP6, GTF2I, CGNL1, UQCRB, IMPA2, DHRS4L2, PYROXD1, NME6, BAG6, CELF1, C19orf38, YWHAB, THADA, PPT1, C1orf54, MSR1, RNF123, GLTP, ELP2, CEP57, WIPI1, MRE11, MKNK1, CNTLN, SCRN2, SLC8B1, CAPZB, TAS2R14, DDB2, CR1, SLC12A7, PRKAG1, FYB1, ZNF708, ZNF594, KLHL24, MTERF4, IRF3, CDRT4, ACCS, NSUN4, PSMD13, TMEM150A, VCP, TSTD3P, COMMD2, POLR2J2, LRRC37A2, RASA4, VNN2, DENND1C, CRBN, ZNF217, GLRX, FXR2, ZNF257, GNLY, KLHL18, SIGLEC11, NDUFAF1, LGALS8, RALGAPA2, PTPN6, IMMP1L, PAK1, LRRCC1, ABCD3, FASTK, PYROXD2, SLTM, ACBD4, ARL13B, NRP1, SYT17, TMEM218, FOXN2, TSPO, ACSL5, ACAD8, AK1, SEC61G, RPF2, CAPG, ZNF875, RAB5A, ARAP2, ZNF589, DOCK8, TMEM131L, MFSD12, TREX1, ZNF561, RAF1, BRD2, CD300C, HBS1L, ARHGAP22, MAN2B2, PCSK7, NIPAL2, GMIP, FAM76B, MTMR14, PHACTR1, ITGAX, RSRP1, RNH1, NCF2, GBP2, SUSD3, TRABD, ZFAND2A, EP300, TDG, SIRPD, FFAR4, CCDC57, SNX11, CPNE3, FUS, ASNS, ATIC, MIX23, MERTK, NSMAF, FCGR3B, LIPA, THEMIS2, DNAJC27, CD81, CLN3, ZDHHC7, UBE2O, FRYL, ERCC5, IPCEF1, INPP5E, TLR10, SLC19A1, CNIH4, ANKRD36, MICA, MGMT, LGALS9, GRAMD1B, APBA3, SHMT1, MTIF2, PAK4, SDHA, NUDT2, ZFYVE19, UBE2E2, GATC, SNX4, HDAC4, LRRFIP1, TNRC6B, THEM4, CATSPER2, CHCHD3, RPS9, NUB1, ZDHHC4, MAN2C1, MFF, GLUL, SLC12A5, LINS1, AP4E1, ASPSCR1, SOD2, ZFYVE27, POP5, GTPBP10, EDEM1, PSMA1, OAS1, TSEN15, USP14, NARS2, CUEDC1, TGFBRAP1, PRDM2, DDX49, PLEKHA4, HPF1, BCAT1, TMEM80, CFAP74, DROSHA, HEATR5A, RRP7A, PRKRIP1, SLC52A2, ELAC2, FPR1, SERINC1, DPH3, CNN2, LTA4H, VPS13C, DEMA1, DMAC1, TLR5, PICALM, MMS19, GLT1D1, RAB5IF, DISP1, DPH1, POLR1H, PROCR, CD55, TLR1, IL17RA, UCHL3, NUDT5, RALGAPB, ZSCAN5A, PIP4P2, TMEM116, TGIF2-RAB5IF, CYSTM1, LAIR1, MOCS2, ZNF274, GPR155, LAP3, PREPL, VPS37B, EXD2, TMEM255B, TMEM68, ITM2C, RGS14, ZNF419, NAV1, NSL1, DARS1, PTGR2, FAN1, DENND3, ZBTB20, RBM25, ETV1, TLN2, ZNF585B, PCM1, KIF16B, CLK4, CCDC66, NAAA, TMEM263, BBS9, TAPT1, IFI44L, HPS5, OSGEP, COLGALT1, KCNK6, ZNF430, ZNF124, CREM, SIVA1, STARD3NL, NUDCD2, ABCC5, CCDC137, VTI1A, PHACTR4, ACYP2, CLEC4A, BACC1, MLST8, GORAB, SLC1A5, ZNF92, ZCWPW1, ARF3, USP6NL, AP2B1, EMP3, ZNF266, GPNMB, SIPA1L2, C12orf75, SELENOF, ATP5MC1, TYW5, UGP2, SLC39A1, FCGR2C, STXBP4, NUMA1, ZNF880, MRPS34, TCP11L2, GLB1, UPF3A, SPP1, APIP, FPGT-TNNI3K, NEMF, JDP2, SNRPA1, KIAA0040, ITGAL, LYRM2, BLTP3B, CD40, FUOM, TMED4, SCAF11, SIGLEC8, PLTP, CYLD, CWC15, CIITA, SRGN, AP1G2, ZFP91, CASTOR1, FIS1, DPM1, ALG8, AASS, DNM1L, MMAB, TMEM120A, PPIG, DHDDS, NDUFB2, CTSH, SART3, C2orf76, CHID1, RPE, BCKDHA, DUSP1, LPP, ZNF180, ALPK1, DDX39A, POLR2J3, PICK1, IL15RA, IQCJ-SCHIP1, SKIL, GSAP, CSDE1, NFE2L1, SKAP2, NLRP4, PRR5-ARHGAP8, BCL2A1, MKLN1, ZNF195, CCDC91, DEDD, KCTD10, LUC7L, JMJD7-PLA2G4B, ERV3-1, FICD, MDH2, DUSP18, FBXL6, SNX29, ZNF585A, DMAC2, NFU1, NLRP1, TBCB, ATF6, CCDC7, STEAP3, HEATR3, AVPI1, SAT2, GYPC, PRTFDC1, RCSD1, SBF2, TNFSF9, TFPT, TDRKH, TSEN34, EFCAB14, INTS10, HMGN4, WTAP, RNF111, SUCLG2, NIPSNAP3B, P2RX7, CARS1, SEC31A, ABCA1, AMZ2, IQCB1, BDH1, FLOT1, GPX4, STOML1, MTHFSD, KLF7, SLC43A2, TAF8, SLC35E2B, ITSN2, ARL2, FRMD4A, RBM19, WDR48, SMC2, PMFBP1, PIGQ, RPL17-C18orf32, IFT74, NAE1, SERTAD3, RHOT2, SP100, NFAM1, ZNF320, ATP5PO, ARHGAP45, ARHGEF40, VAV1, SYT6, ACTR10, MMD, CORO7-PAM16, APAF1, ITFG2, MANF, COPB1, DPM2, TOR3A, TNFAIP2, RIGI, SCO2, FCAR, HNRNPD, ASB8, DENND2B, SNRPN, BCL7B, USP53, CPED1, RCBTB1, INPP5D, MTHFD2, TMIGD2, KPNA1, PPP3CC, DHRS4, BCL2L13, CHD9, FASTKD4, SPATA45, RTEL1, LYPLAL1, PVR, TBCK, TOMM7, MRPL43, ZNF283, CSRNP1, MRPL28, COX14, HLA-B, PARP8, MOB1A, RNF144B, NEIL1, AGAP3, THOC5, TFIP11, QTMAN, METTL22, CCZ1, GPAT2, GRAMD1A, SUCLA2, AKIP1, SDR39U1, BCCIP, MRPL36, FAM204A, DOC2A, TSLIG2, MLKL, TRA2A, CCNL2, ZNF718, WASHC2A, PRR5, SLC41A3, ZDHHC17, ABTB1, CCDC186, MCMBP, SDHAF2, MYL6, L3MBTL2, CARD11, CAP1, CSPP1, RBCK1, NOD1, LILRA4, POMZP3, TFB1M, EIF4H, SPDL1, PXN, MOB1B, MPHOSPH9, TUBGCP6, ASB3, PACC1, RHOG, PCGF3, GOLGA4, HLA-F, USB1, CARD9, UGGT2, EXOSC3, ZNF83, NSUN6, ANTKMT, TP53I13, NPHP3, RNASEH2B, EPC1, TRMT10B, KRI1, MXD3, HERPUD1, SFI1, CLU, RIN2, L3MBTL1, NDUFV3, GTF2B, HDHD3, ORAI2, ZWILCH, SAR1B, TREM1, ZNF410, CHURC1-FNTB, TXNDC11, PTCH1, ERAP2, FBH1, ST3GAL6, VMO1, SCAMP3, NME4, D2HGDH, TUBG1, EIF4E3, SLC11A1, ITPA, PBRM1, SECISBP2, AHRR, TAPBPL, USP15, TTC13, LTV1, PAPOLA, HLA-DQB2, ADGRE2, SLC37A2, ZNF354A, HAT1, LARS2, GLIPR1, SLC3A2, CEP192, PRUNE2, PAFAH1B2, HDAC10, TSGA10, TANC2, PMAIP1, DYRK1B, MIA2, C9orf72, CUL7, HBP1, TM6SF1, WDFY2, PPIE, GLT8D1, ALG3, NBPF10, TIAM1, RNF6, SKIC8, DCP2, UBXN7, NDUFS5, ABHD3, PPP1R3E, RABGAP1, KHNYN, SUMF1, ATXN2L, ATRIP, SIRT2, NME7, MYG1, LPGAT1, ODF2L, PLCG2, PSEN1, METTL25, UVSSA, MYO7A, WASHC2C, SNURF, ST6GAL1, YME1L1, FAM228B, UQCRQ, CD72, FKBP5, CARD16, PCYT1A, KLHDC4, ARHGAP12, SAXO4, ANKRD44, PDCD2, SLC66A3, PIGF, PLPP5, RBM5, LPXN, HDLBP, PHYH, KCNE3, LPAR1, MRPL11, PLAG1, BTN3A1, METTL2B, CFAP410, FCGRT, CD46, NSMCE4A, GTF2H2C, TYMP, SLC2A5, METTL16, FAM120AOS, MRPS28, C19orf33, SLC25A51, METTL27, ISCU, HSPH1, FCGR3A, SNX20, CTSZ, RHOQ, NLRP6, RSPRY1, SLF2, HINT1, NEK3, RINL, RPS6KB2, CTSC, BRD3, TDRD7, SELPLG, ZNG1A, YTHDF3, PPAN-P2RY11, DENND1A, ARHGAP8, PLCB2, MACROD1, PDCD5, HAGH, AMACR, IFI35, ANKRD36B, RPLP2, RECQL, ZKSCAN7, PTDSS2, ZNF107, DHX35, LMF1, TNFRSF1A, C1GALT1, SLC39A11, TENT2, YIF1A, OS9, SERPINB1, ST7L, TUT7, GNAS, B3GNT5, RIMOC1, SPG7, ZNF552, ZP3, MPPE1, LIMD1, NSUN2, PCED1B, MRPL51, FTCDNL1, CAMTA1, TNFSF13, EEF1AKMT1, PIGN, CSF3R, PPP1R21, EML4, TTC27, PTPRC, ELMO1, VPS36, EEA1, SLC15A2, SCFD1, SNW1, BFAR, FNDC3B, AKR1A1, GALT, LSM12, NFRKB, CEBPZOS, ZNF480, ZNF254, CCDC18, ARIH2, ZBTB1, ZNF786, ARK2N, HSD3B7, PRPF18, UBAC2, NAPRT, MBP, ZBTB16, COA1, ZNF234, NPC1, CYBC1, LY86, NOC2L, OLR1, CALHM6, CDK11A, EIF4B, PSAP, TMEM119, SYNRG, TSLIG3C, TAF1C, GNG5, ARSB, GTF2IRD2B, SIGLEC16, NFIA, INPP5K, VMA22, COX7A2L, FAM111A, XRN2, DENND2D, ZNFX1, TMEM129, TGOLN2, SDCCAG8, CLN6, ARHGAP15, BTBD1, DCUN1D4, SUPT5H, TPRKB, FPGS, ZBTB25, NGDN, SPINT2, CEP63, RMDN1, MGST2, ZFYVE16, FGD4, GTF2IRD2, MRPS18C, KLHL23, FAM13A, METAP2, ARHGAP25, ABRACL, ASPH, NBN, ATP6V1C1, STK4, HSPBAP1, USP19, SPATA13, COX20, IL18, ADCK5, COA8, C1QTNF6, RASGEF1C, TAMM41, NME8, SCIN, AKAP7, SH3BGR, MRPL55, NPEPL1, ZBTB43, CHST15, PIGC, AMPD2, CERS5, RP9, SMYD4, ACSL3, MTRF1, TAF1B, CHFR, APOL2, PLEKHA5, ATP8B3, AAGAB, CCDC25, HPGDS, P2RX1, CTBS, ATG16L2, CRY2, TTF2, LIN7B, GPR75-ASB3, TRAF3IP3, COX16, TVP23C-CDRT4, TCIRG1, FKTN, TBC1D7, RBIS, MNDA, CZIB, SLC25A37, ARID3A, DPH6, TMEM106C, DCTD, ENTPD1, MTHFS, YPEL5, ANAPC13, TMEM86A, GTF3C2, ALDH3A2, PPP2R3C, PIGU, PLA2G4B, ANAPC4, MCRIP1, FCGR2B, IFITM1, LRRC69, APOBEC3G, POC1B-GALNT4, SPECC1L, UQCC2, POLR1G, SHLD1, CDK10, MS4A6A, SLC2A8, RSRC2, NAMPT, IL6ST, ZW10, CLEC17A, FCGR2A, SETD4, FLYWCH1, PDK1, YWHAH, ELF1, CDH23, LST1, TMEM63A, MT1G, C2, MITD1, RAP1A, SPATA20, ZNF655, UFM1, SMAP2, UBLCP1, GTPBP1, NDUFA3, NAP1L4, TSEN54, QKI, ZNF600, ADAM15, CD33, HM13, TNNI3K, ZBED11, SEC14L1, TBC1D5, BIN2, KANSL1, RNF167, QTRT1, SLC8A1, SETD9, VPS51, AFMID, NSFL1C, DPP7, TOR1AIP1, ANKRD36C, TBK1, FOLR2, EMC10, TSNARE1, SFXN3, SULT1A1, RBM6, UMAD1, TM2D2, GSKIP, KIAA0586, ABCD4, DDX11, DNAAF4, PIGT, GTF2H5, TBCD, NUP88, EXD3, NUP50, SDF4, PALD1, ZNF888, TANGO2, EXOSC9, ABHD12, HLA-DOA, ATP6V0A1, N4BP2L2, GET1-SH3BGR, SLC38A9, WDR4, COMMD10, EIF4E, RGS5, IVD, U2AF1L4, TBXAS1, HIKESHI, WSB1, GOLGA8A, ARHGAP24, ZSWIM8, CCDC125, HSD17B14, ZNF197, CREBZF, PFKFB3, ZNF684, ABCF2, SIRPB1, TMEM259, M6PR, TMEM176B, ATP5PD, CDADC1, MX1, NUP43, CYTH4, LAMTOR4, MIOS, CCSER2, CELF2, TEFM, PIAS1, DDX39B, CSGALNACT1, TUBGCP5, SNUPN, FAH, MPZL1, IL1R2, TCF12, DOCK2, SF3B6, DRAM1, XPNPEP3, TBC1D31, KDM1B, LRRFIP2, TOR2A, TRPV2, LITAF, POC5, EIF3M, MANBA, HLA-DRB1, HACD4, C1QB, TMEM144, CMTM7, TBC1D14, TTLL3, ALS2, HES4, TPM2, GPANK1, ZNF117, CCL4L2, UROS, ENTPD6, CBY1, ZNF738, SLC9B1, TRIOBP, SLC37A3, ARHGAP18, FES, STX2, SIGLEC10, NCK2, KCNN4, VPS18, ULK3, IFIT1, RNASET2, MAN2A2, C9orf78, EVI5, IDI1, SLC35H1, POLG, TBC1D23, ATP5IF1, THBS3, EIF3CL, TMCO6, JAK3, IDH3B, SH3YL1, DNAJA4, ANXA4, PDLIM5, FANCG, CSTPP1, SEC22C, SETD5, GAA, LYST, BCO2, ARHGAP9, TSEN2, NSRP1, MTAP, P3H2, AIRIM, VPS9D1, XRRA1, AP1B1, CUL4A, TPM3, ITGB1BP1, LILRB4, TMPO, COG4, SNX13, SETX, CLN5, SVBP, TPM1, ARL11, RIC3, TMOD1, PGS1, KATNBL1, SAFB2, MRPL37, MCTP1, DNMT3A, HAVCR2, FHAD1, RPIA, CFAP44, MGRN1, ERC1, HGS, RNF185, RBAK-RBAKDN, EXOSC1, NEIL2, STING1, IRF5, ASGR2, SLC37A1, RUBCNL, PSMA4, FOXN3, GOSR2, HLA-DPB1, U2AF1, NSUN5, PADI4, DLEC1, ENOSF1, CLEC9A, PHYHD1, ATXN3, STARD5, MTG2, XRCC4, SLC2A3, GSTM2, LPAR6, XAF1, OSTF1, KLHL12, TMEM156, MYOF, P2RX4, PRMT1, TUBG2, RASGRP3, POM121, CDIPT, KDM4C, FOXP1, DGLUCY, SLC68A1, NUP85, PMS1, FRMD8, ITGB1, NUDT18, CKS1B, TPGS2, GGTA1, HNRNPDL, FIGNL1, LY96, PPARD, PNKP, EDN1, BABAM2, CLEC4E, KLHL5, DAGLB, PLAA, SPART, GCAT, DHRS12, C1orf159, CC2D2B, MGST3, PAAF1, TSFM, PMF1, RAB24, HPCAL1, BZW1, DPYD, HLA-DQA1, ABI1, NCOR2, CLEC7A, LMO1, BATF3, ZNF568, TRPT1, HNRNPK, AHSA1, MTCH1, TRIM13, ARSG, BRAT1, NTPCR, TIGAR, SPATA6, ZDHHC6, OSBPL1A, POC1B, CD164, CD83, SLC10A7, AFF4, TLR2, PRPSAP1, RNF7, CCAR1, CRELD2, ARL6IP4, COMMD8, HLA-DRB5, NFYC, NCMAP, GHRL, OSBPL3, GLCE, SNX19, DTD2, SYTL3, HAUS2, USPL1, PIGV, SMIM7, CAST, PLD4, PEX26, TIPE2, FIRRM, LTBP3, MRPL27, BLOC1S5, LGMN, ZNF211, CD37, TMEM260, ERO1B, RPP40, SHISA5, CDA, BANF1, BTN2A2, ABHD11, SMARCC1, NOL10, ANKMY2, AMPD3, FHL3, IFI16, FAM149A, PHF7, SFXN2, TRIP4, CDC42, CDC42SE1, CARD8, DDX51, YTHDC2, LILRA2, KAT2A, TAPBP, NMD3, NDUFA10, FBP1, RPL31, COX6C, AKAP13, TYW3, MTUS1, OMA1, NUDT14, CLEC2B, MKRN1, TADA2A, TLCD4-RWDD3, PLVAP, HLA-C, COQ6, CHN2, ZNF429, SERPINB6, STYXL1, APOBEC3B, KAT14, TMEM167A, THUMPD3, CAMKK2, PUS7L, NEK7, SMUG1, RIF1, KYAT3, BAZ2B, TMEM91, ZSWIM7, NFKB1, RB1, ANKS1A, SENP5, PDK4, PMF1-BGLAP, UQCRH, PHF11, LPCAT2, DSN1, MS4A7, ZNF268, PLB1, LCMT1, CEACAM21, APLP2, CEPT1, MUTYH, BIVM, FAM177B, PRH1, ACP1, HLA-A, ACY3, UBC, BHLHE40, LMO2, TEP1, ST20-MTHFS, FBXO4, ELOVL5, SLC29A3, METAP1, ATP8B4, MCTP2, MRM2, SLC30A7, PPOX, RER1, CANX, TREM2, B4GALT1, ARFRP1, ATP5MK, MAEA, KCNMA1, PARK7, ZNF567, SMARCC2, B3GAT3, COMMD7, ABR, PRIMPOL, GNL2, GGA3, TIMCC, ATP11A, RGS19, MAP4K5, SPATA33, SCHIP1, SH3TC1, POLR1D, PAXX, SAXO6, LILRA6, MS4A4A, WASHC3, ZNF438, IRAG2, EFHC1, TAL1, VASP, TRMT1, RWDD3, FCHO1, ZNF846, UGCG, DDX60L, MAPKAP1, WHR1, OGFOD3, SMPD2, CEP350, DCAF8, DCAF10, GBP1, NFE2L2, PSPH, IFITM2, SP110, IL10RA, GPCPD1, DTX2, MGAM, ANKRD16, CMC2, KLF3, ZNF146, MAGOHB, CPD, TGIF1, ATG9A, GLDN, LMF2, UNC50, NOXA1, TMEM87A, RHOH, SYNDIG1, RAB27A, RAPGEF1, MRPL18, SLC15A4, SRRM1, SIRT7, PARD6A, YIPF3, PSMD6, WLS, CDK5RAP1, RRP8
Column: NIHMS1749810-supplement-1749810_Sup_tab.xlsx-Table19_mashr_sqtl_lfsr005-Unnamed_1
Caption: donors and quality controls are described in the Supplementary Note, Supplementary Fig. 1–4 and **Supplementary Table 1**

Genes (1359): WDR25, ZNF430, GALNT7, OSBPL8, UGT3A1, TFIP11, ZNF474, AMZ1, EEF1AKMT4, SNURF, ZBP1, FBXO11, ATP6V1B2, LYSMD1, DDI2, KBTBD8, NCBP3, OR52I1, ABR, GYPE, SFXN1, CEP95, DNAJC1, GDA, DUSP16, CERS6, LSM3, TPD52L2, AKAP11, CTXND1, MISP3, CIPC, SPRYD7, ADGRA3, GNPTAB, TIGD4, BMP8A, DNAJB14, PARP3, NDUFAF2, ATXN3, SLC25A30, CHUK, ZNF808, CHPT1, TMEM41B, CASR, CD247, TSHR, MSLN, KIAA0232, RND2, NFIB, EEFSEC, NDUFS5, ACSS1, VEGFB, EFNB3, PRNP, DYRK3, SH3D19, ARL17A, LIN52, SBSPON, NDUFB1, ARF3, BATF2, UBXN11, EPB41L5, PPIL3, SDC3, RCBTB1, TMEM131L, COL28A1, NFKBIA, PCNX4, FBXO45, PSMF1, C5orf15, ULBP1, CCDC89, SSU72, UPP1, KIAA1143, NYAP2, TAMM41, ZSCAN22, SAMD1, GPR151, HSPA6, RFT1, RRP36, NSMF, GOLGA8A, PLK1, MINK1, MIMS1, MDH1B, NIPSNAP2, COTL1, ACOT8, PPP1R11, TBC1D3L, DOC2B, OS9, PHETA1, ZNF716, ZNF626, MTCL1, ARSA, SNRPC, KHDRBS1, SF3A2, ZNF792, ZFYVE19, PRDX5, ST8SIA5, TC2N, RFX2, TTC9C, MED1, KLHDC10, PGAM1, RPE, SLC38A4, IGSF9, CTR9, PCOLCE2, RBM18, ZBED5, SMIM7, STK32A, AMD1, ARHGAP11A, YBEY, GPI, NUP214, CHGB, APC2, DBI, LGALS9, YKT6, CD44, FAM20B, UBE2E3, PCNA, S100A10, ACBD5, CRADD, RNPEPL1, STIM1, NKD1, ZNF707, DEXI, ZCCHC9, JPH4, SLAMF6, GLTP, ARMH3, MT2A, KPNA2, ABRA, AGL, PRPSAP2, DUSP14, VPS26C, ZNF354A, MEFV, SAPCD1, KCNQ3, HJURP, FBXL18, GABRR2, RFC3, OGDHL, SPG11, SRR, ZNF641, TRAPPC10, POFUT2, FAM177A1, HMGCLL1, METTL2B, NR1H3, ST6GALNAC3, EFCAB6, TTC19, GCC2, LAMB1, PLIN2, TSSK6, CAPZB, PUS1, HERC2, MEIOC, MZT2A, RRP1, STMN4, DNM2, ERC1, CMKLR2, NRBP2, TSPAN13, ZNF384, SIX4, TFB1M, SCUBE1, CCDC3, PTEN, IRS2, OXER1, ZNF90, VEZT, ENOPH1, HPF1, TMEM223, ADAM28, PPIG, RERE, VAMP2, ZNF618, COX11, SCRN2, YIPF4, NUTM2G, RPS8, AKR1D1, EHMT2, ITFG2, HNRNPAB, NEDD4, PGA4, LMO3, TRIM27, ZNF624, RPS28, FHDC1, MED17, PAQR6, ITK, HIF1A, MVK, RILP, SUPT16H, ITCH, ZNF710, RBMS1, CLDN11, SNPH, SIAH3, PBX3, PHRF1, GPD2, ITIH5, JAZF1, TSPAN4, HAGH, MARCHF5, ETNK2, SCN1A, MTHFD2, CMAS, IGSF21, RUBCNL, AP1M1, CCNG1, TTC4, ARID5B, KIF21A, GET4, ANKRD22, ARPC5L, MIEN1, KLHDC2, ZNF766, CDYL2, GTF2E2, TM9SF2, LACTB, TMEM132A, TIMCC, LONRF1, GPSM3, RNF40, DEDD, PCNX3, MIP, CCDC25, SET, TAF1C, SAP18, THSD7B, CFAP184, SEPTIN7, RBM17, USHBP1, CEACAM6, PDLIM3, COL27A1, URB2, RPF2, RBL2, MRPS6, COG1, ZZEF1, SLX9, CEP112, ADAM9, TRDN, ZNF770, NRP2, GRAMD1C, NEBL, NTAN1, WDR24, GNPDA2, HIVEP1, ZNF417, ENTR1, GPX4, SH2D3C, BRICD5, AKIP1, ZNF268, MYO3B, TFCP2L1, RNF2, UCK1, JMJD1C, MTFP1, TMOD2, INO80D, NFATC1, MYADM, DDX31, ZFP69, ZNF844, MRPL10, MTMR7, ZNF19, MIS18BP1, UBE2N, NUP98, PACRG, MISFA, PTOV1, ITPK1, SULF2, FRAT2, MIGA1, DLAT, HOXB7, CEP63, PUM2, ZNF813, DZIP1, TBC1D24, ZNF644, SHISA2, SNX9, HNRNPM, TIMM17A, RBFOX2, TOMM7, TRMU, MAP3K3, BRD9, IGSF6, TRNAU1AP, BICD2, SRM, SAMHD1, SSBP4, MIPOL1, IFT54, EBPL, TNFSF9, SPDYE5, TENT4A, AOPEP, SDF4, ZDHHC12, PRF1, PPM1B, EGR3, ALDOA, GRM6, AMIGO2, FBXO41, ABCC4, HDAC4, TSSK4, MAML2, SAMD5, FGFRL1, MBOAT7, SLC6A12, RDH16, LMBR1, CFAP92, RFLNB, RAD52, CPNE2, USP10, EIF3M, TRAPPC2L, SCAF8, WIPF3, ZBTB18, C5orf22, ETNPPL, ITGB5, RGS3, NABP1, DTNBP1, IRF5, HPCAL1, SPDYE1, PRMT2IP, HEXIM2, ZNF195, RAD54B, TECR, MCF2L, BRD2, CCND1, DDX54, ZNF311, ATP6V0A2, EIF5B, CSMD1, SMARCE1, AAAS, CDK10, OR10A2, PAQR7, ANGEL2, USP35, RBM15, LY6G5C, SNIP1, PLAC8, NDUFA10, FAM89A, KIF13A, TPM4, TRIM2, ZNF860, CGN, DUSP28, CDC50B, LZIC, HOMER3, KCND3, BTBD1, TMEM65, NANOG, HNRNPL, RGMA, CLTA, LIG4, SCP2, DZIP1L, DAGLB, SDHC, KLRF1, ATM, SNCAIP, MSRB3, CMTM7, PSMG3, EPG5, AMT, MCTP2, TMED8, RPS26, EMP1, POLR3H, DNAJC16, RPA3, GRIP1, HMCN2, SLC16A3, BCAS4, TMEM43, FAIM, PLEKHA3, CPSF3, EEF1B2, XPO5, TMEM258, GLRX, ADGRA2, SNAI1, RAB24, ITGAE, SLC6A11, MSR1, OR56A1, HYCC1, ACSF2, SIPA1L2, QPCT, CSNK2A3, RBFOX3, BRAP, ACSF3, TTC7B, ZBTB5, TMC8, PLOD3, FOXRED1, TMEM213, PPM1H, TMEM184B, HTATIP2, COMMD1, PEBP4, GGA2, MRPL58, LACTB2, KATNA1, SORCS1, CPLANE1, ZNF746, MCPH1, MED10, PIK3R1, OR6Y1, SUDS3, ADAMTSL1, FBXL2, TRPT1, DSC1, PAPSS1, RECQL, MEAK7, PTCRA, HEBP1, EP300, CFAP20, F13A1, ZNF610, KCTD17, CACNA1D, PRKCD, CP, DIS3, PRKCI, HPX, C2orf42, CNDP1, MOG, MYLIP, HP1BP3, SERPINF1, ARFGEF1, HACL2, ZNF615, GAL3ST4, PROC, RGL3, INPPL1, EPPIN, WDR41, TNS3, NDUFA11, SLC39A9, PPP2R2D, C1QTNF9B, TMEM81, CHST10, DNAH1, YTHDF2, BRD4, TESC, GNAZ, DPH1, GGT5, RIOK1, FMN1, RAB3C, CALM2, CADM1, EIF2B1, NOX5, ZNF699, HIP1R, RIMBP2, REPS1, FCN1, STAMBP, PRMT3, SCCPDH, ZNF76, BAIAP3, MTERF4, TRIM38, KDELR3, NUBP2, NLGN2, HBB, MIOS, ERO1A, CLTB, PLCD4, BLMH, GTF3C1, TMEM273, EFEMP2, HYLS1, SDK1, FKBP1A, DOCK1, GAS2, POLK, NOS3, LUM, ATAD2B, PHIP, UCHL1, TLK1, PPL, DERL3, ZNF562, VN1R1, HSPB7, C19orf81, P2RX1, CCDC150, IFI30, INA, HTR2A, MED16, CMC2, EMC1, DHX8, CACUL1, ZDHHC6, SIGLEC10, TNRC6A, CAMSAP1, PDXP, ADGRE1, NGRN, AZI2, PSMD3, SLC7A6, PCDHB13, TOMM6, GCSH, OGFOD2, TAF13, STAM2, ZNF148, COA5, LAMC2, SLC61A1, GSE1, DYNLT2, IPPK, TRAF6, MAG, HSDL2, SERP1, NOC4L, CERK, FBXO31, TNS2, RPL13, SNRNP200, ZNF439, MRPL33, YWHAB, MLF2, ODF2L, SGK2, H4C1, CCDC174, MTHFS, RPAIN, CFB, PPP1CB, NOXA1, PARVG, ADM2, OAF, KIRREL3, WDR75, RHOJ, CYP24A1, CRACR2B, C6orf136, TRAPPC9, KRIT1, CDKN2B, CFH, PDE1A, HAGHL, GSTK1, CACHD1, TMEM150A, DBNL, MCRIP2, FBXO7, RPS16, BACE2, BRCA2, PXDC1, CCDC106, GPR162, NSMCE4A, PDCD6IP, ASH1L, KCNMB3, TP73, SURF2, MT1E, PFKL, TMC4, PAK5, KLLN, POLR1F, PDCL, MKI67, ATF7IP2, SERGEF, ERLEC1, ZNF709, TRPM7, SIAH1, S100A16, NDE1, DARS2, TMEM41A, TENM3, RAB18, PAOX, NRBF2, METTL13, RABL6, LATS2, APC, TCF20, SUPT4H1, RAB40B, FRMD4A, PACRGL, MED7, PCDHGA6, ATP5MJ, EIF4A3, MYORG, QPRT, OAT, CXCL2, IKZF1, CENPX, ZC3H6, SSUH2, SNX13, ZNF669, PPP1R37, PDK2, WDR83, RNF10, DUT, TUT1, FUBP1, CKB, PNP, METTL8, CCDC142, SMIM13, TULP3, ADGRL3, EPAS1, MGST2, CDCA7L, CHCHD3, URM1, ARHGEF1, SPATA31C1, CTC1, AK9, ATP6V1G2, CCDC91, HOXA1, FH, PBX2, SYMPK, WWTR1, FGFR1OP2, ZNF559, MGAT1, MED15, CASQ2, MOB3A, BCLAF1, OSGEPL1, PAGR1, ZFP64, EPS15L1, CALN1, ZNF165, PFAS, NEU1, PTDSS1, PTDSS2, HCAR3, KCNJ2, ZSCAN32, CLMN, GLIPR2, ANTKMT, CYP46A1, TMEM150C, ABCA2, PWWP3A, DSTYK, EFCAB12, FMNL3, PRPF18, RNF227, ODR4, KIF19, HMOX1, EMC3, DENND4C, TECRL, GPN1, PDZRN4, CD33, LUC7L2, SMPD1, ZNF620, PTPRG, SHQ1, ELAVL1, IRF1, AP3D1, DRC12, ROMO1, PYGB, FRK, SMIM15, ACTR1A, SBDS, SNX25, MRPL40, HDAC11, PIP4K2B, PARP4, RAB1A, TTLL13, MYH10, GPR171, LZTFL1, BCL7A, FYN, TMEM150B, KCNAB2, HTR3B, CTSK, TEC, CCDC171, PEA15, ZNF578, PRKCB, ARID3B, EMC8, ZNF865, SRPK1, SERPINB9, C4orf54, DNAAF11, NRN1, SMIM17, FKBP4, NAPB, H2AC18, IGSF8, MARK2, RPL26, GIPR, SLC39A3, MCM5, RAB11FIP1, POPDC2, LRRC2, PDE12, CARS2, BTNL9, DCDC2, ZNF138, SDE2, LEAP2, ACKR4, ADAMTS13, TMEM25, OR51B5, C13orf46, HIPK2, DCBLD2, BEND3, UBQLNL, NEK10, GTF3A, SPMIP6, POLD3, PM20D2, COPA, TADA1, RPL29, STRIP1, IL1A, TRAP1, CDC50A, PHLPP1, MVB12A, CA5A, TMEM106A, IL4I1, ANKRD66, TMEM128, FMO2, CEP15, CEP72, THSD8, ACCS, KLF3, ANXA4, IFNAR2, RBM24, SETMAR, LRMDA, ZNF565, C1S, CDA, COQ4, HSD17B11, WWC1, ZC3H12C, SRARP, FHAD1, SELENOK, TSNAX, TRAPPC2B, OR51D1, RPRD1A, ARHGEF5, AKAP13, PHOSPHO2, FASTKD5, CUL2, KRTAP5-11, MPHOSPH6, ARHGEF38, FANCC, JAG2, SH2D1B, NHLRC4, ACOT2, FUT4, NIPAL2, IFITM2, CHIA, LYRM4, LLGL2, CFAP206, HOOK2, OR7A5, BSND, PPP1R10, CAPN1, RETREG1, NLRP12, NUDT7, ADCY3, NPEPL1, SAMM50, RTN4, CLC, ICE2, ASGR1, CFAP410, PGA3, MATR3, DLGAP2, UIMC1, SFRP4, PMPCA, MYNN, ZNF276, ETFBKMT, METTL23, WDR73, SCNN1A, ZNF136, TINCR, SPSB1, NEUROG3, GOLM2, GPC1, TSSC4, DMP1, RREB1, ZNF526, EVI5L, BLOC1S5, C2CD2, TSPAN14, ZNF682, PTPRR, FZD2, DDX47, NUP62, MSRB2, SOS2, SLC52A2, PHLPP2, CDC25B, ANKS4B, EDEM2, PI4KA, CRYGS, FAM222B, FAM8A1, RXYLT1, KIF14, IQSEC1, CALD1, SHMT2, TAF3, ARL1, LARS2, SHF, BBC3, NES, MAP10, SH2D3A, EXOC2, FBXO44, NT5C, GTF2H3, PTPRT, HAUS6, CRTAM, TXNDC17, PLD3, DLST, DERA, BCCIP, SRSF6, MIER3, PRKD2, NOL4L, MMP14, PIK3C3, PTPRZ1, ZNF784, PMEPA1, UBLCP1, CTSH, CFAP91, NRAS, TRIM26, SARS2, CAMK2A, STN1, CNOT9, SCRIB, TLNRD1, ZBED3, SMC3, TCIRG1, TMEM200C, TECPR1, ITGA8, ELMO2, MPIG6B, EIF4ENIF1, EML4, ZFP3, STRAP, SLCO4C1, TRIM31, FBXW2, SLC25A33, OR1D2, PALD1, ISY1, TCEANC2, PALB2, GARRE1, PLEKHM1, LDHB, CPEB4, NTRK2, DGCR8, LIN7A, BMP3, ILF3, FKBPL, HSPBAP1, RECQL4, EDEM1, FMO1, NINJ2, ARL8A, ASPH, RTN4IP1, TLCD3A, ATPAF1, PRDM1, TARS3, EEA1, LGALS12, TREML2, PGR, CIROZ, GPM6A, TNIP2, CD93, RGPD4, SFT2D1, CYC1, ZNF800, SNTB2, GTPBP8, PSMC6, FAR1, CEP104, REEP4, USE1, ASAP3, KLHDC7B, IGFLR1, SPR, ATRX, PIMREG, ZNF592, KRAS, ZNF454, NUDT13, APOL3, TCHHL1, CUBN, STC2, ZNF282, RNF167, GPAA1, GFPT1, KIF1A, RABGAP1, MAP1LC3B, MAP2K7, CCNL2, METTL4, RPS27L, TAX1BP3, CCDC180, NDUFB10, NUDT9, NOPCHAP1, LUZP1, IRF8, SPESP1, RUFY1, ZBTB17, RAN, ADM, FNDC3B, C17orf107, ZNF84, POLR1A, ZNF487, DIP2B, RPS21, POR, LYSMD4, UBXN7, ARFRP1, CDKN2AIP, TGOLN2, GAA, TMIGD2, CTF1, ATP2C2, CAPRIN1, KDM5A, MDH2, SERF2, ANXA13, EOGT, PAIP1, MUC5B, DSP, RPA2, PPP1R1B, NFX1, POMGNT2, UBE2E1, ECRG4, CDC42EP4, TRIM62, PROSER1, ZNF557, DUSP23, DDX49, CCDC149, SELENOW, WDR46, MLH3, EIF1B, MYCBP2, MRPL20, DDAH1, SMIM30, HTT, LILRB2, ANK3, ITSN1, CUL3, ANKS1B, TRIM14, SFXN5, HACL1, TRIM33, AP5Z1, RASSF9, BLVRB, ZFAT, COQ5, ZNF558, MBL2, AP1G2, ADIRF, H3-5, DRAM2, RPS11, ZNF664, TNFRSF10B, CARD16, IKZF3, FCF1, DNAH11, ARHGDIB, PDPR, TNFRSF6B, FAM20C, C1QBP, MED13L, APOBEC3C, TNK2, KIF3A, METTL14, RAB35, TMIGD3, SPOCK1, POC1A, KIFBP, CABP4, ARHGEF40, ZNF385A, NECAB2, TLCD5, DNAAF5, U2AF1L4, OTULIN, PLAC8L1, CCDC127, ZNF554, MRPS18B, CEP350, CCDC138, CLRN1, ZACN, ADNP2, RGL2, CCT6A, TXNDC11, ARMC1, FAM110B, MINPP1, CDKN1B, GABRA4, TCOF1, PCNP, MAP3K8, HIF3A, PIN1, OR4M1, COQ9, VPS35L, DDR1, WASF2, AMPH, ZNF226, XYLT1, TMEM230, GAS7, LILRA1, USP21, CCNF, AASDH, UST, NIM1K, DDOST, PITPNM3, RSPH1, KIAA1586, PODXL, C1R, MRPS34, SERPINF2, POLR3A, SAMD13, TEX54, TMEM141, SLC41A2, RPS6KA1, NDRG4, DRG2, POLE2, PCDH18, HTR5A, OR8B12, ANKRD18B, PDHX, YRDC, MGA, GON7, TSN, MRPL13, TFRC, BCL9L, OXGR1, SH2B2, PDE5A, FBH1, PLEKHO2, SMOX, TSTD2, ROCK2, AK2, FIS1, PHETA2, ZFP36L1, INPP5D, RIOK2, CIRBP, PUF60, CHD3, ZNF212, LRRC74B, COL4A2, H3C7, GKAP1
Column: NIHMS1749810-supplement-1749810_Sup_tab.xlsx-Table20_RS-effects_mashr-Unnamed_2
Caption: donors and quality controls are described in the Supplementary Note, Supplementary Fig. 1–4 and **Supplementary Table 1**

Paper: PMC9245609 (part 1 of 2)
